Paper: PMC7847957
Gene lists read by software from the paper's tables and supplementary files (Rummagene). Names were converted to human gene symbols, whatever the organism studied; row order is not kept.

Column: main.nxml--Gene
Caption: few, are also essential players of HR and have been found mutated in cancer (**Table 1**)  DNA repair genes deregulated in familial cancer, and their penetrance in breast cancerAKT1ATMBARD1BRCA1BRCA2BRIP1CDH1CHEK2EXO1FAM175A/AbraxasGEN1MRE11/RAD50/NBS1PALB2PIK3CAPTENRAD51RAD51CRAD51DSTK11TP53XRCC2
Genes (19): AKT1 ATM BARD1 BRCA1 BRCA2 BRIP1 CDH1 CHEK2 EXO1 GEN1 PALB2 PIK3CA PTEN RAD51 RAD51C RAD51D STK11 TP53 XRCC2
